Paper: PMC9748417
Gene lists read by software from the paper's tables and supplementary files (Rummagene). Names were converted to human gene symbols, whatever the organism studied; row order is not kept.

Column: DataSheet1.pdf-2-Gene
Caption: Click here for additional data file
Genes (37): ANGPT2, ANGPTL4, APP, C3, CCL2, CCR6, CCR7, CD27, CD44, COL1A1, COL1A2, COL4A1, COL4A2, COL6A1, COL6A2, COL6A3, CXCR4, CXCR6, FN1, HLA-A, HLA-B, HLA-C, ICAM2, IFNAR2, IL2RG, IL6, ITGA1, LRP1, MCAM, NOTCH3, PDGFRB, PGF, POSTN, SDC2, THBS1, THBS2, THY1

Column: DataSheet1.pdf-3-IL2RG
Caption: Click here for additional data file
Genes (40): ANXA1, APP, AREG, BMPR2, CALCRL, CCL2, CD34, CD36, CD55, CD99, CDH5, COL4A1, COL4A2, CXCL12, CXCL2, CXCL3, EDN1, ENTPD1, EREG, ESAM, F2R, HBEGF, HLA-A, HSPG2, ICAM1, ICAM2, IL6ST, IL7R, INSR, ITGA5, ITGB2, MCAM, NOTCH4, SELE, TGFB1, TGFBR2, TNFRSF1B, TNFRSF4, VCAM1, VWF

Column: DataSheet1.pdf-4-LAMC2
Caption: Click here for additional data file
Genes (37): AGRN, AGT, APP, C3, CD44, CDH11, CDH2, COL1A1, COL4A1, COL4A2, COL6A1, COL6A2, CXCL1, CXCL6, EGFR, EPHA2, FN1, GDF15, HGF, HLA-B, ICAM1, IGF2, IL18, ITGA2, ITGA3, ITGB1, MDK, MIF, NMB, NMU, NPW, NPY1R, OCLN, PTPRF, SPP1, TNFRSF11B, VCAM1

Column: DataSheet1.pdf-5-ITGB4
Caption: Click here for additional data file
Genes (40): C3AR1, C5AR1, CAP1, CCL20, CD36, CD44, CD48, CD74, CD86, CD8A, CD8B, CSF1R, CXCL13, CXCL16, CXCL2, CXCR4, GZMA, HAVCR2, HLA-A, HLA-B, HLA-C, HLA-E, HLA-F, IFNG, IL2RG, ITGB2, ITGB8, KLRC1, LAMA5, LAMC2, LCK, NUCLEOLIN, PDGFA, PTPRC, SAA1, SDC4, TNC, TNFRSF1A, TNFRSF1B, XCL2

Column: DataSheet1.pdf-6-CXCR4
Caption: Click here for additional data file
Genes (36): AXL, C3AR1, C5AR1, CD44, CD74, CD86, CSF1R, CXCL12, CXCL16, CXCL2, CXCL3, EREG, FPR1, GRN, HBEGF, HCST, HLA-A, HLA-B, HLA-C, HLA-DQA1, HLA-DQB1, HLA-DRB1, HLA-E, ICAM1, IFNGR1, IL1B, ITGB2, LGALS9, NAMPT, OSM, PSAP, PTPRC, SPP1, THBS1, TREM2, VEGFA

Column: DataSheet1.pdf-7-FPR1
Caption: Click here for additional data file
Genes (33): ADM, APP, CCL2, CD36, CD74, CD8A, CD8B, CLEC1B, CXCL16, CXCL2, CXCR4, F2R, GDF15, HLA-DQA1, HLA-DQB1, HLA-DRB1, HSPG2, ICAM1, IFNG, IL1B, IL2RG, IL6ST, INSR, ITGB1, KDR, KLRB1, LCK, LIFR, NAMPT, NRP1, PSAP, PTPRC, TGFBR2

Column: DataSheet1.pdf-12-TF
Caption: Click here for additional data file
Genes (9): ATF3, EGR1, FOS, JUN, JUND, KLF2, KLF4, SOX17, STAT1

Column: DataSheet1.pdf-13-FOS
Caption: Click here for additional data file
Genes (18): CEBPB, CHD1, CHD2, EGR1, ELF1, ETS2, FOS, H2AZ1, IRF1, JUN, JUND, MEF2C, NFE2L2, NUCKS1, REL, SPI1, STAT1, STAT3

Column: DataSheet1.pdf-14-Gene
Caption: Click here for additional data file
Genes (10): CYBB, EREG, GABARAP, IRF1, ISG15, LGALS9, OSM, STX11, TYROBP, VAMP8

Column: DataSheet1.pdf-14-Gene_1
Caption: Click here for additional data file
Genes (10): ACP5, CORO1A, EIF4A3, FPR1, IFNGR1, PLAUR, PTPRC, RAP1A, SOCS3, SRGN

Column: DataSheet1.pdf-14-Gene_2
Caption: Click here for additional data file
Genes (10): ARHGDIB, C1QA, CD14, CD74, CSF1R, CXCR4, FCER1G, HCK, ITGB2, NCF2

Column: DataSheet1.pdf-15-C1QC
Caption: Click here for additional data file
Genes (6): ASAH1, CST3, FCGR2A, LY96, RHOA, SPI1

Column: DataSheet1.pdf-15-RGS10
Caption: Click here for additional data file
Genes (6): CEBPB, HCST, LCP1, MAP3K8, NR4A2, SLC2A3

Column: DataSheet1.pdf-15-CD86
Caption: Click here for additional data file
Genes (6): CD68, CD83, HCLS1, RGS1, TREM1, VCAN
